Paper: PMC8967385
Source: Rummagene, which extracts columns of genes from supplementary tables. Genes are given as human symbols even where the study used another organism, and not in the table's order.

Column: elife-76822-fig5-data1.xlsx-Sheet2-Unnamed_3
Caption: Raw data of graphs in Figure 5
Genes (218): ABHD12, ABI2, ABL2, ACAA2, ACLY, ACOT7, ADAMTSL3, AFF1, AGPAT3, AGTPBP1, ANKHD1, ANKHD1-EIF4EBP3, ANKRD11, APBB2, ARFIP1, ARHGAP28, ARID4B, ARMC1, ARNT, ATF2, ATG10, ATP6V1D, ATP7A, ATXN2, BDP1, BEND6, BPNT1, C5orf34, CABIN1, CASK, CCDC178, CCSER2, CCT3, CD2AP, CDC42BPA, CMTM4, CNOT6, COBL, CORO1C, COX8A, CREBL2, CTNNA3, CXADR, DDX23, DMXL1, DNAH17, DNMBP, DRC2, DST, DTNB, DZIP1, EFCAB13, EIF4G3, ELAVL1, ERP44, FAF1, FAM168A, FAM20B, FBXL20, FHIP1A, FOXO6, FSTL1, FUT8, GABRA2, GAPVD1, GAS7, GEMIN6, GKAP1, GLDC, GOLPH3, GPD2, GRK5, HNMT, HS2ST1, HTT, IFT52, INPP5F, INTS13, INTS4, ITCH, KDM4C, KDM6A, KIAA0232, KIF9, KLHDC4, KPNA3, KRT23, KSR2, LAMA1, LARP1B, LCP1, LGALS13, LGALS9, LONP1, LTV1, LY96, MAD1L1, MAP3K19, MAP3K2, MCM8, MED27, MFN2, MPZL1, MRGPRX3, MRPS25, MTCL1, MYH10, MYO5A, MYORG, N4BP2, NBPF12, NCOA3, NDUFAB1, NEK1, NEMF, NGEF, NIPBL, NNT, NPC2, NPLOC4, NRXN1, NUP155, NUSAP1, OIP5, OR11H6, ORAI1, PAAF1, PABIR3, PACSIN2, PAK2, PCBP3, PDE4D, PFKFB3, PGK1, PI4K2B, PIGU, PIK3CB, PLEKHA7, PNPT1, POC1B, POFUT2, PPFIA1, PPIL2, PPP6R3, PTCD1, PTGES3L, PTGES3L-AARSD1, PTPN2, PTPN9, QNG1, RABGAP1, RBL1, RBMS1, RC3H2, RELL1, RFTN2, RMDN2, RMND1, RNF185, RNF216, RORA, RPGRIP1L, RYR2, SCAI, SCAPER, SEC24D, SEC63, SESN1, SGMS1, SH3PXD2A, SHMT1, SHQ1, SIL1, SLIRP, SMCO3, SMYD3, SNW1, SNX8, SPICE1, SPPL2C, SPTBN1, SQSTM1, SSBP2, SSBP3, STAG1, STAM2, STOX2, SVIL, SYNE2, TAF1, TAOK1, TENM4, TK2, TMC1, TMPRSS11A, TMTC4, TMX2, UBAP2, UBE2E1, UBR1, USP48, UTRN, VBP1, VPS53, XRCC6, YTHDF3, ZBED6, ZC3H11A, ZC3HAV1, ZMIZ1, ZNF230, ZNF292, ZNF429, ZNF486, ZNF680, ZNF775, ZSWIM5, ZYG11A

Column: elife-76822-fig2-data1.xlsx-Sheet1-Figure2-source_data_1_Raw_Heatmap_showing_the_fraction_of_SVA_A_copies_which_overlap_KRAB-ZFP_peaks
Caption: Raw data of graphs in Figure 2
Genes (248): PRDM9, RBAK, ZFP1, ZFP14, ZFP28, ZFP57, ZFP69, ZFP69B, ZFP90, ZIK1, ZIM2, ZIM3, ZKSCAN2, ZKSCAN3, ZKSCAN4, ZKSCAN5, ZKSCAN7, ZKSCAN8, ZNF10, ZNF100, ZNF101, ZNF114, ZNF12, ZNF124, ZNF132, ZNF133, ZNF135, ZNF136, ZNF138, ZNF141, ZNF154, ZNF157, ZNF160, ZNF169, ZNF17, ZNF18, ZNF180, ZNF181, ZNF182, ZNF184, ZNF189, ZNF19, ZNF195, ZNF197, ZNF2, ZNF20, ZNF202, ZNF205, ZNF211, ZNF212, ZNF213, ZNF214, ZNF215, ZNF222, ZNF223, ZNF224, ZNF225, ZNF235, ZNF248, ZNF25, ZNF251, ZNF254, ZNF256, ZNF257, ZNF26, ZNF263, ZNF264, ZNF266, ZNF267, ZNF273, ZNF274, ZNF28, ZNF282, ZNF283, ZNF284, ZNF285, ZNF287, ZNF3, ZNF30, ZNF300, ZNF302, ZNF304, ZNF311, ZNF317, ZNF320, ZNF324, ZNF324B, ZNF331, ZNF333, ZNF334, ZNF337, ZNF33A, ZNF33B, ZNF34, ZNF343, ZNF354A, ZNF354B, ZNF382, ZNF383, ZNF398, ZNF416, ZNF417, ZNF418, ZNF419, ZNF425, ZNF426, ZNF429, ZNF430, ZNF431, ZNF432, ZNF433, ZNF439, ZNF44, ZNF440, ZNF441, ZNF442, ZNF443, ZNF445, ZNF446, ZNF45, ZNF454, ZNF460, ZNF468, ZNF479, ZNF480, ZNF483, ZNF484, ZNF485, ZNF486, ZNF487, ZNF492, ZNF496, ZNF506, ZNF519, ZNF525, ZNF527, ZNF528, ZNF529, ZNF530, ZNF534, ZNF540, ZNF543, ZNF546, ZNF547, ZNF548, ZNF549, ZNF550, ZNF552, ZNF555, ZNF557, ZNF558, ZNF561, ZNF562, ZNF564, ZNF565, ZNF566, ZNF567, ZNF570, ZNF571, ZNF573, ZNF577, ZNF578, ZNF582, ZNF584, ZNF585A, ZNF587, ZNF597, ZNF605, ZNF610, ZNF611, ZNF613, ZNF614, ZNF615, ZNF616, ZNF619, ZNF620, ZNF621, ZNF626, ZNF627, ZNF641, ZNF649, ZNF662, ZNF667, ZNF669, ZNF671, ZNF674, ZNF675, ZNF680, ZNF681, ZNF682, ZNF684, ZNF69, ZNF695, ZNF7, ZNF701, ZNF705G, ZNF707, ZNF708, ZNF714, ZNF716, ZNF724, ZNF729, ZNF730, ZNF736, ZNF737, ZNF74, ZNF746, ZNF749, ZNF75D, ZNF763, ZNF764, ZNF765, ZNF766, ZNF77, ZNF772, ZNF776, ZNF777, ZNF778, ZNF780A, ZNF782, ZNF783, ZNF785, ZNF786, ZNF789, ZNF79, ZNF790, ZNF791, ZNF792, ZNF793, ZNF799, ZNF8, ZNF805, ZNF808, ZNF81, ZNF816, ZNF823, ZNF84, ZNF846, ZNF85, ZNF850, ZNF860, ZNF875, ZNF879, ZNF880, ZNF891, ZNF90, ZNF91, ZNF93

Column: elife-76822-fig3-data1.xlsx-Sheet4-Unnamed_1
Caption: Raw data of graphs in Figure 3
Genes (247): PRDM9, RBAK, ZFP1, ZFP14, ZFP28, ZFP57, ZFP69, ZFP69B, ZFP90, ZIK1, ZIM2, ZIM3, ZKSCAN2, ZKSCAN3, ZKSCAN4, ZKSCAN5, ZKSCAN7, ZKSCAN8, ZNF10, ZNF100, ZNF101, ZNF114, ZNF12, ZNF124, ZNF132, ZNF133, ZNF135, ZNF136, ZNF138, ZNF141, ZNF154, ZNF157, ZNF160, ZNF169, ZNF17, ZNF18, ZNF180, ZNF181, ZNF182, ZNF184, ZNF189, ZNF19, ZNF195, ZNF197, ZNF2, ZNF20, ZNF202, ZNF205, ZNF211, ZNF212, ZNF213, ZNF214, ZNF215, ZNF222, ZNF223, ZNF224, ZNF225, ZNF235, ZNF248, ZNF25, ZNF251, ZNF254, ZNF256, ZNF257, ZNF26, ZNF263, ZNF264, ZNF266, ZNF267, ZNF273, ZNF274, ZNF28, ZNF282, ZNF283, ZNF284, ZNF285, ZNF287, ZNF3, ZNF30, ZNF300, ZNF302, ZNF304, ZNF311, ZNF317, ZNF320, ZNF324, ZNF324B, ZNF331, ZNF333, ZNF334, ZNF337, ZNF33A, ZNF33B, ZNF34, ZNF343, ZNF354A, ZNF354B, ZNF382, ZNF383, ZNF398, ZNF416, ZNF417, ZNF418, ZNF419, ZNF425, ZNF426, ZNF429, ZNF430, ZNF431, ZNF432, ZNF433, ZNF439, ZNF44, ZNF440, ZNF441, ZNF442, ZNF443, ZNF445, ZNF446, ZNF45, ZNF454, ZNF460, ZNF468, ZNF479, ZNF480, ZNF483, ZNF484, ZNF485, ZNF486, ZNF487, ZNF492, ZNF496, ZNF506, ZNF519, ZNF525, ZNF527, ZNF528, ZNF529, ZNF530, ZNF534, ZNF540, ZNF543, ZNF546, ZNF547, ZNF548, ZNF549, ZNF550, ZNF552, ZNF555, ZNF557, ZNF558, ZNF561, ZNF562, ZNF564, ZNF565, ZNF566, ZNF567, ZNF570, ZNF571, ZNF573, ZNF577, ZNF578, ZNF582, ZNF584, ZNF585A, ZNF587, ZNF597, ZNF605, ZNF610, ZNF611, ZNF613, ZNF614, ZNF615, ZNF616, ZNF619, ZNF620, ZNF621, ZNF626, ZNF627, ZNF641, ZNF649, ZNF662, ZNF667, ZNF669, ZNF671, ZNF674, ZNF675, ZNF680, ZNF681, ZNF682, ZNF684, ZNF69, ZNF695, ZNF7, ZNF701, ZNF705G, ZNF707, ZNF708, ZNF714, ZNF716, ZNF724, ZNF729, ZNF730, ZNF736, ZNF737, ZNF74, ZNF746, ZNF749, ZNF75D, ZNF763, ZNF764, ZNF765, ZNF766, ZNF77, ZNF772, ZNF776, ZNF777, ZNF778, ZNF780A, ZNF782, ZNF783, ZNF785, ZNF786, ZNF789, ZNF79, ZNF790, ZNF791, ZNF792, ZNF793, ZNF799, ZNF8, ZNF805, ZNF808, ZNF81, ZNF816, ZNF823, ZNF84, ZNF846, ZNF85, ZNF850, ZNF860, ZNF875, ZNF879, ZNF880, ZNF891, ZNF90, ZNF93
